Paper: PMC8463669
Gene lists read by software from the paper's tables and supplementary files (Rummagene). Names were converted to human gene symbols, whatever the organism studied; row order is not kept.

Column: 41467_2021_25793_MOESM6_ESM.xlsx-Fig_4biii-Unnamed_0
Genes (5): JAGN1 HAX1 G6PC3 VPS45 GFI1
